Paper: PMC6782071
Source: Rummagene, which extracts columns of genes from supplementary tables. Genes are given as human symbols even where the study used another organism, and not in the table's order.

Column: NIHMS1531200-supplement-sup_tab_3.xlsx-Sheet1-Supplementary_Table_3
Caption: differentially expressed between mutant and wildtype MkPs (FDR adjusted P-value < 0.1; Fig. 3a, **Supplementary Table 3**)
Genes (700): KIF2A, SAT1, SSB, MXD1, GINS2, LTC4S, MCM3, GADD45GIP1, UBB, TMEM14C, CKB, BCAS4, CST3, WDR77, EIF5, CRYGD, MOSPD3, PRKAR2B, NUSAP1, ZYX, BEX2, ITM2C, SASS6, H1-2, LMO4, SMC2, ATP5MC3, APOBEC3C, SRI, NMNAT3, FAHD1, MRPS15, H2AZ2, CD63, MCM2, LRRC59, RAN, NDUFAF8, SVIP, MDK, HLA-DRB1, PCBP1, PIM1, MRPS7, LY6E, SLC25A37, EIF4EBP1, CXCL3, FADS1, ALDOA, CALM1, SNRPB, NARF, BSG, HERPUD1, TMEM141, ATIC, PFN1, PSMB5, LXN, PTGER2, ASAP1, MYLIP, EGFL7, UBE2S, PRSS57, MGST3, OAZ1, TMEM106C, RGCC, SPI1, PRDX4, LST1, PTTG1, MCM4, CD38, SRGN, AKAP19, MAP3K8, ANKRD28, LYZ, ISG15, EGR1, ICAM4, RRM1, CKS2, CD82, HLA-DMA, PA2G4, CDKN2D, FABP5, ATP5IF1, FBXO7, CENPK, SLC25A5, HSPA5, CPAP, NDUFB9, TMSB4X, NECTIN2, MAD2L1, PYCR1, EEF1E1, MRPS10, DDX39A, FOS, HPGDS, BANK1, CALR, CDCA8, FCGRT, PBX1, CD84, SMIM1, GAR1, NFKBIA, NDUFV2, ACTN1, CISD2, TCEAL9, HLA-DPA1, ANP32E, GLRX5, DMTN, ALDH2, IDH2, ZFP36L1, CD320, ACTG1, TK1, DNMT1, CBX5, SLC40A1, YWHAH, TESC, NUDT14, MRPS9, PRMT1, FERMT3, CAST, MGST2, TFDP1, HSPH1, PPIF, CFD, NECAP2, RPS5, UBE2C, H4C3, ITGA2B, FLI1, ANXA1, CYTL1, IGFBP7, VPS37B, UQCRQ, DTYMK, NUP62, PSMD12, SLA2, GYPC, CCT6A, BTG3, EPSTI1, TMEM109, YBX1, MPIG6B, PSMG3, SPATA33, CKS1B, RMI2, DBI, FAM111A, RAD51AP1, RGS19, EVA1B, CD36, MCRIP2, CITED2, PRIM1, HSPB1, NICOL1, SLBP, NET1, NAA38, PIM3, COMMD4, LDHA, PHGDH, HMGA1, GAPT, TXNIP, IFRD2, CENPF, HMGN2, PDZD8, GP9, SLC38A5, MANF, PCNA, S100A4, RRS1, OIP5, MND1, CENPU, H1-10, PPP1R14A, CCNB2, S100A6, PTGES3, VDAC3, LSP1, UBAC1, AOAH, STRADB, MMRN1, KLF1, DBF4, PSMD14, REXO2, UNG, SOCS2, RAB27B, TMEM97, EBNA1BP2, PUS1, COPS3, SHMT1, PDIA6, NME4, PDLIM1, ISOC2, FKBP5, MED12L, NME1, DUSP1, FEN1, CLEC11A, RFC4, CENPW, DNAJC9, SMC4, RFK, RAMP1, P4HB, MRPL12, ATP2C1, PARPBP, TAGLN2, TUBB4B, GATA1, MRPL20, NOP10, ITGB2, HSPA8, RAP1B, SLC39A3, HSP90B1, CDK4, ADA, RNH1, C17orf58, HSPA1A, MSRB3, VASP, CORO1A, STMN1, CCDC167, SORD, RNF5, DAD1, C12orf75, RFC5, ECI2, CHAF1A, JUN, CMSS1, PSMD6, DHFR, POLR2L, PLEK, TOP2A, HBD, GMNN, NOLC1, PLIN2, NRGN, GSN, DYNLL1, CHCHD2, PPIH, DTD1, HSPD1, NUCLEOLIN, SRSF7, CASP6, PPIA, ILF2, ARL6IP1, CYCS, CDKN3, SOD2, SNRNP25, TPM1, MPP1, FHL1, TRAP1, ISCA1, SRSF2, TENT5A, HEBP1, NDUFS5, MPDU1, CCDC34, HLA-DRA, PHF6, PSTPIP2, KLF6, LMNA, CCDC28B, PCCB, TMPO, DCTPP1, RAD21, PSMG1, CAMK1, CDC45, TUBA1C, SLC39A8, PPP1R15A, MRPL13, EIF3A, HSP90AB1, GMPR, CLU, CCDC112, RUVBL2, TSC22D1, MRPL52, FCER1A, CTNNBL1, AURKB, SMC1A, CD47, ACOT7, UQCC2, TPGS2, PLA2G12A, TANGO2, BTG2, SLA, MT-ND4, ANGPT1, HELLS, CD7, MIF, DDAH2, TAL1, PARVB, HMGB2, RRP9, WFDC1, METAP2, HMGB1, PSMB9, LAT, HNRNPA2B1, ATP2A3, NASP, ECH1, TUBA1B, RPS16, MYADM, HNRNPAB, POLR3H, MRPS25, TSC22D3, ODC1, PHB1, CCND3, IMP4, BLVRB, CCT5, PSMA7, PCDH9, GSTP1, HNRNPH1, TGFB1, GUCY1B1, RAB32, MLLT3, PTGS1, MGLL, COQ2, RNASEH2A, MZT1, U2AF1, VRK1, TSFM, ZFP36, PGAM1, TMEM14B, MRPL35, SLC1A5, UROD, CKAP2L, NDFIP1, RAB38, CAPG, FSCN1, POLR2F, RANBP1, MPC2, SERPINB1, SPC25, PRKDC, AKR1C3, FOSB, SVOPL, MCM5, TYMS, FTH1, TYROBP, ACAT1, NCAPD3, HBB, IDS, HLA-DPB1, IFITM2, WDR76, H2AX, PPAN, CCNE1, PPP1R14B, POLD2, PHACTR1, NUDC, HPRT1, TMEM98, CAVIN2, ATP5MF, GNL3, BOLA3, CALM3, SOD1, DSCC1, CENPV, EEF1B2, HCST, SRM, TMSB15A, NOP58, LIMA1, YWHAQ, MMAB, C1QBP, NIP7, RAP2B, MCM7, FCGR2A, FDPS, SLC39A4, MYC, CD83, TIMM10, PRDX3, MRPL3, CFL1, NDUFA6, ORC6, PLXDC2, NOP56, SLC29A1, MRPL51, MGST1, TIMP3, VIM, SLIRP, BRIX1, CKAP2, RFLNB, MRPL27, ASF1B, MAD1L1, ARHGDIA, CYC1, GFI1B, CMTM6, TXNDC9, POC1A, HAGH, METTL1, SAC3D1, FCER1G, KPNA2, IRF1, SNRPD1, VPS29, RPL7A, DUT, SELL, RFC2, PPA2, SERPINE2, TUBB, LRR1, RSU1, NUCKS1, DNPH1, DKC1, CAVIN1, EIF5A, MICOS10, CARHSP1, H2AZ1, MARCKSL1, HSPA9, TAF9, DNAJB1, MACROD1, POLR3K, SLC43A3, CDCA7, LAIR1, DNAJA1, PIM2, MRPL37, CA2, TMEM163, RPL22L1, NINJ1, CPPED1, NPW, LAT2, NRM, ATF7IP2, ADSL, TPM4, LIG1, RHOH, AIF1, TTC27, LTBP1, CDT1, GGH, IFITM3, PSMD1, S100A11, ANAPC11, NOC3L, H2AC6, TOMM40, HAT1, SLC25A39, CD74, SH3BGRL3, SAE1, LGALS1, XBP1, TUBA4A, GSPT1, PLP2, PAFAH1B3, TACC3, PCLAF, ACTL6A, PGRMC2, EIF2B3, MT-CYB, MRPS34, EIF2S1, EREG, LAPTM4B, DEXI, PXMP2, MT-ND5, C6orf89, PHF19, SATB1, PRC1, HSPE1, MTCH2, TUBA1A, C1orf162, TMSB10, JPT1, RHOC, HMBS, PTP4A3, DDIT3, MRPS12, CCT2, ENO1, MCM6, SLC44A1, PRXL2A, SIGMAR1, RGS18, YIF1B, RRM2, HDGF, COMTD1, ATP5MC1, PRDX2, EMP3, SIVA1, RPA3, STIP1, HAGHL, FKBP4, SNRPG, PGAP4, C16orf54, SOS1, FYB1, PAK1IP1, ATAD3A, FARSA, ATG3, RAD51, PDIA3, ADISSP, ALDH1A1, TFR2, MSH2, CD69, ATF5, ACTB, CDCA5, HIGD1A, HBS1L, PSMA4, UBE2T, NPDC1, PDAP1, IL1B, MT-CO1, NFIB, COA1, GADD45A, SMC6, TIMM13, SOX4, PRELID1, HLA-B, POLE3, STX11, SAMM50, DCXR, PKM, ASRGL1, CHCHD10, EMG1, MT-ND1, ISYNA1, GATA2, ACADVL, CACYBP, CENPN, COTL1, IGSF10, FHL2, SERPINB6, CNRIP1, WDR12, CYBA, SNRPA1, UBC, DSN1, SQLE, TFRC, AGTRAP, ZBTB16, BRCA2, JUNB, PRDX1, H1-0, PMAIP1, SUPT16H, LIMS1, GCSH, PRKAB1, HEMGN, RHOBTB3, ORAI1, MKI67, RPL14, LSM4, SDF2L1, MPST, DEPTOR, DAAM1, CD34, NDUFA8, HSP90AA1, VAMP5, PLAC8, IER2, TPI1, SERBP1

Column: NIHMS1531200-supplement-sup_tab_3.xlsx-Sheet1-Unnamed_5
Caption: differentially expressed between mutant and wildtype MkPs (FDR adjusted P-value < 0.1; Fig. 3a, **Supplementary Table 3**)
Genes (422): MYADM, FADS1, TPM4, MRPL12, NICOL1, HLA-B, ATP5F1B, MCM3, SOD2, EVI2B, STIP1, TPI1, CMTM6, OPTN, CENPU, SNRPB, PRAM1, GAPDH, HEMGN, SPCS3, MRPL4, BAALC, EEF1B2, PRELID1, NECTIN2, ATP1B1, TUBA1B, EMG1, TYMS, VASP, RHOH, S100A4, H1-0, VAMP5, EIF4EBP1, ACADVL, TNFSF13B, C1QBP, PFN1, SERPINE2, HSPA5, BUB3, CALR, IER2, ANGPT1, MIF, IGSF10, PRMT1, LST1, ICAM4, MPST, SLC39A3, PRDX4, SORL1, CD69, TRAP1, ACAT1, TMEM14B, CYC1, SPNS3, LGALS1, SRI, NRIP1, DUSP1, TEX30, HLA-DPB1, MRPL22, CYRIB, PSMD6, SOCS2, TAGLN2, PPP1R18, SDF2L1, ITGB2, ALDOA, SNRPG, RGS19, ID1, IFRD2, CD47, DDAH2, SIVA1, RANBP1, HSPA8, RFC2, LAPTM4B, PSMA4, MRPL15, EEF1E1, H2AZ2, HMGB3, VRK1, SELL, HPGDS, MANF, POLR2L, NME4, PCBP1, TMSB4X, CD82, FOSB, MRPS9, TMEM14A, FCGRT, ADSL, ANXA1, HDGF, MPDU1, HMGB2, DKC1, ACAA2, NFKBIA, FKBP11, IFI27L2, NDUFB9, PCNA, CORO1A, EMP3, CALM3, DYNLL1, TMEM109, HSPE1, CRHBP, XBP1, TENT5A, EIF3A, CCT3, MYCT1, GADD45GIP1, DCTPP1, GSPT1, FOS, RAN, CCT5, MRPL3, TPGS2, CD74, POLR2F, RPS5, CCT2, PRDX3, CLEC9A, HPRT1, HLA-DPA1, UBC, RPL7A, DUT, ATIC, HMGA1, CD34, ITGB1, PCDH9, NUCLEOLIN, TUBB4B, FHL1, KRT18, PKM, PA2G4, ATP5MF, ANAPC11, PAICS, SELENOP, CYB5A, NDFIP1, PSMC3, CDT1, CFL1, DNAJC9, PSMA7, TSC22D3, PHB1, TMPO, ACSM3, MCM7, LMO2, JUNB, ISCA1, HSPB1, PAK1IP1, ARL6IP1, ANKRD28, NDUFAF8, CYTL1, KLF2, FERMT3, TUBA1A, DNAJB1, VPS29, KLF6, IDH2, ADISSP, GCSH, SMC4, IDS, H2AC6, IRF1, APOBEC3C, CCT6A, H4C3, HMGB1, APP, DAD1, SNRPD1, BLVRB, UBB, LAT2, SAT1, CXCL2, CENPV, PDAP1, ODC1, PBX1, CRYGD, SSRP1, EIF5, EEF1A1, SLC25A5, TCP1, CAPG, TUBB, RBPMS, ATP2C1, SORD, CKS1B, BIN1, C12orf75, CMBL, SRGN, ZFP36, GYPC, KIF2A, IGLL1, SVIP, DNPH1, HSPD1, PRXL2A, YWHAQ, HLA-DMB, PGAM1, H3-3B, JUN, H1-3, BRIX1, HLA-DMA, P4HB, CAVIN1, PSMB9, LY6E, PSMG1, CAST, MGST1, MYLIP, DNMT1, SLBP, MLLT3, MMAB, HSP90AB1, MRPL51, LITAF, SERPINB1, UROS, MGST2, H2AC8, MRPS2, PLP2, ATF3, PPA2, MRPS34, ALDH2, SRSF7, RAD23A, REXO2, LDHA, CTSS, HSPA9, PDIA6, VIM, PLA2G12A, CYBA, SPINK2, ISOC2, LDHB, FBXO7, MATK, HMBS, RNH1, EXOSC8, DDIT4, KLF3, MPP1, LSP1, CKS2, BEX2, RAB33A, NDUFV2, COPS3, SNRPA1, POLD2, PSMD14, C1QTNF4, NCF4, PIM3, HMGN5, MGLL, HLA-DRA, GSTP1, RPA3, MT-CO1, SOX4, MTCH2, TMEM14C, RPL14, FLI1, PDIA3, PPIA, PRDX2, AVP, CTNNBL1, CALM2, PMAIP1, RUVBL1, SRSF2, ADA, RPL4, DNAJA1, MAP3K8, MDK, TIMM10, PSMB5, DCXR, CD59, CALN1, MT-ND1, ALDH1A1, ILF2, EIF2S1, SERPINB6, CDK4, SSB, METAP2, ANP32E, FABP5, NPDC1, ATP5MC1, CALM1, GADD45B, MRPL13, THG1L, RAB32, TCEAL9, CD79B, GPATCH4, AIF1, IFITM3, LTB, HNRNPH1, JPT1, TSC22D1, STRBP, AIG1, H1-10, HOPX, ATF7IP2, EGFL7, RHEX, NPW, RPL22L1, LIMS1, EIF5A, RPS16, C15orf40, DTD1, YWHAH, GNL3, PPP1R15A, MT-ND6, U2AF1, CLU, ARHGDIA, NOP10, COA1, NAA38, IFITM2, CD63, CHCHD10, LMNA, MSRB3, IL1B, VDAC3, GATA2, H1-2, BTG2, TOMM40, SLIRP, FCER1A, TUFM, RUVBL2, TXNL1, NUCKS1, GSN, MRPS10, PRKDC, AKR1C3, STOM, TMIGD2, PTMA, NDUFA6, EREG, CXCR4, MPC2, HLA-DQB1, LYAR, PTMS, CACYBP, ARID5B, CLEC11A, HIGD1A, FTH1, ACTB, ATP5MC3, PLAC8, ANXA5

Column: NIHMS1531200-supplement-sup_tab_3.xlsx-Sheet1-Unnamed_10
Caption: differentially expressed between mutant and wildtype MkPs (FDR adjusted P-value < 0.1; Fig. 3a, **Supplementary Table 3**)
Genes (583): MMRN1, KLF6, HMGB1, GOLGB1, PSMG1, ICAM4, PKM, RIF1, VDAC1, POLR2E, GGH, ANKRD28, ICAM2, ATP5MF, SOD2, DTD1, EIF5B, EVI2B, GMNN, PPIB, SLC44A1, BZW1, RPA3, P4HB, GLRX, PARVB, CITED2, GSN, CALCOCO2, CDC45, CDKN2D, LYZ, MAGOHB, BMP2K, DAD1, PCLAF, FKBP11, SRGN, CCT2, MGLL, BASP1, HLA-DPB1, DCXR, VAMP5, CORO1A, COX5A, PEBP1, STMN1, CKB, EEF1E1, ASRGL1, NUCKS1, KIF2A, PTMA, H2AZ2, CRHBP, CISD2, MYL6, PDZD8, TSC22D3, CTSS, ALDH1A1, PAICS, SQLE, TUBA1B, PTBP1, MACROH2A1, IFRD2, TESC, COQ2, JUNB, FDPS, ARMH1, NICOL1, ZNF385A, STX11, GOLT1B, TC2N, PRTFDC1, IER5, YIF1B, VPS29, SERPINB1, FLNA, TUBA1C, SNRPG, MARCKSL1, HNRNPD, HMGB2, GP9, TMEM14C, PSTPIP2, CD63, CPVL, OGFRL1, EEF1A1, INSIG1, PTTG1, PLAC8, CHAF1A, NPDC1, ITGA4, TIMM10, CMTM5, VIM, ARL4A, MACROD1, STRADB, ARPC1B, POLE4, EIF4G2, BIN1, CYBA, NFKBIZ, SNRPD3, LMNB1, MT-ND1, HEMGN, CKS1B, MAD2L1, PPP1R14B, MCUR1, SLC35B1, MAFG, MRPS34, NRGN, SRSF2, IDS, SEC11C, HNRNPA1, FCER1A, PHPT1, PYCR1, RNASEH2C, H4C3, MGST1, ORC4, UQCRQ, HPGDS, LDHA, TLN1, SAT1, RAB27B, MPP1, NFIB, CYTL1, ALDOA, PSMA7, TMEM141, HNRNPM, MINPP1, RANBP1, CFL1, HSPA1A, H1-0, WDR1, TAFA2, SNRPB, NUCLEOLIN, CENPV, DNAJA1, S100A6, BIRC5, TIMP1, HSPD1, PSAP, FERMT3, RAB8A, PGK1, PLIN2, ZFP36, SELENOS, COTL1, MANF, FYB1, DNAJC9, UBE2N, MCM7, RAB32, GADD45A, MYEF2, SDCBP, MSH2, SBDS, MRPL3, PCDH9, ODC1, EIF5A, IER2, BOLA3, ACTN1, CCT6A, LY6E, SRPK1, DENND10, RUFY1, RAD21, CKLF, KRCC1, CD44, TMSB4X, LDHB, CDT1, ANAPC11, COX8A, CYCS, UBC, PHB1, UBE2T, SIVA1, RPS18, ZFP36L1, COX11, CD151, HAT1, MYH9, SAXO6, CAP1, MRPS25, SRSF7, HERC2, GPX1, STAT1, DNAJB11, NFKBIA, EIF4G1, ATP5MC3, SRM, LTBP1, MT2A, LGALS1, CD52, B3GNT2, BRCA2, CMTM6, ADA, RRM1, PDLIM5, PSME2, BIN2, MEF2C, PRC1, DOK2, EREG, GATA2, IGFBP7, AARS1, NME1, NDUFAF8, NFE2L2, CST3, EIF3A, SPI1, TMPO, MAP3K13, TUBB, RAB33A, CPPED1, PPIA, RAP1B, HIGD1A, ZYX, DTYMK, PA2G4, MT-CO1, ATP5MC1, FHL1, KDELR2, SLBP, TMED9, RPN1, PDIA6, CMSS1, PRKDC, FABP5, ELF1, RRP7A, H2AZ1, LXN, DEPTOR, PGP, EEF1B2, PLEKHO1, TMEM107, IGSF10, CLEC11A, STXBP6, H1-3, HMGB3, PDIA5, GP1BA, LSM4, CTNNBL1, HLA-DRA, COX7B, DSTN, SLC25A6, VASP, EZH2, DECR1, MIF, BANF1, PPIF, MRPL41, ANP32B, GSPT1, CENPU, PIM3, TUBB6, ISCA1, FCGRT, HSP90B1, CDKN3, CTSB, PDCD5, CAT, TMSB10, CENPF, DNAJC15, ATAD5, PRDX2, HNRNPAB, LMO2, CASP3, TPM1, CALM1, TCEAL9, NDUFB6, MIDN, SELENOK, SOX4, STOM, TOMM40, ACTR3, CALM3, SLC37A1, CD38, FCER1G, C1orf162, LRRFIP2, TFR2, LSM3, IL18, RSU1, LAT, CDK4, HSH2D, ANXA1, AIF1, TENT5A, KIF22, RFC2, BANK1, ZFP36L2, SORL1, SLIRP, PRDX4, GBP2, MT-ATP6, NME4, DNAJC3, H1-4, SMC4, GTF3A, SUPT16H, KPNA2, POLE3, JUND, RGS10, PTGES3, ADRA2A, S100A4, IL1B, GATA1, CALM2, XBP1, POMP, CD36, RAD51AP1, CCND3, MTCH2, DYNLL1, NDUFS6, NOP56, UQCRC1, NASP, CHCHD2, GCSAML, DKC1, JPT1, H3-3B, ACSM3, MPST, S100A10, MPIG6B, GGCT, ITGA2B, NUCB2, PSMD12, SNRPA1, SNRPD1, GAPDH, HLA-DRB1, C1orf56, HMGN2, PITPNC1, MYL12A, UROS, TXNDC17, EBP, MPP7, NIP7, TUBA1A, IMPDH2, HEXIM1, TSC22D1, ABRACL, EIF4G3, MRPL12, RAN, YWHAH, CCT5, SLC39A4, ACRBP, CKAP2, MCM5, NPM3, PHTF1, HLA-DPA1, AKR1B1, TGFB1, TPST2, PUS7, FBXO7, METTL26, TIMM8A, PFN1, CAMK1, NHP2, TFDP1, CLU, RFK, WDR45B, FAM162A, IFITM2, HSP90AA1, DAAM1, ARHGAP18, CEBPB, ATF7IP2, ACTB, SSRP1, BTG1, NDUFA6, TXNIP, PLEK, SLC25A39, F2R, H1-10, TPI1, CCNB1, MRPL51, NPW, CD74, MYH10, TYMS, KPNB1, PIM1, HCST, EIF4EBP1, PRELID1, SELL, RPL22L1, RTN4, C1QBP, DNMT1, TUBA4A, ANP32E, POLR2L, YBX1, DDX21, DUT, HSPE1, PKIG, LIMS1, MICOS10, IFI6, POLD2, VCL, PDLIM1, PSMC3, MDM2, SH3BGRL3, AHNAK, NUSAP1, UQCC2, ILK, EXD3, TOMM5, SMC2, CD84, MED12L, POLR2F, EGFL7, PPP1R14A, STIP1, CENPM, CD9, FLI1, TUBB4B, APOBEC3C, DDX39A, LMNA, SNRPF, HSPA9, TEX30, CCDC18, MAP1LC3B, ALYREF, ZWINT, ITM2A, NRIP1, SLC39A8, HEBP1, FUS, CD68, CYC1, CAMTA1, MRPL4, HSPA8, TYMP, MMAB, H1-2, STXBP2, TPSAB1, DCTPP1, ARID5B, GUCY1B1, UBE2S, ARPC4, CAVIN2, TMEM97, NAA38, CLIC1, SET, TIMCC, TRAP1, SLC25A5, HSPA5, PSMD14, CKS2, IFIT3, PDIA3, PPP1R15A, TPM4, DEK, HHEX, ZEB2, LCP2, SYNCRIP, MZT1, MT-ND4, GSTP1, IDH2, HNRNPA2B1, HBD, ATP5MJ, CPA3, ERH, MDK, RGS18, ISYNA1, SLC40A1, GTF3C6, HBS1L, MKKS, GRN, MAX, NOP58, FANCI, BCL2L12, PRDX1, MT-ND5

Column: NIHMS1531200-supplement-sup_tab_3.xlsx-Sheet1-Unnamed_15
Caption: differentially expressed between mutant and wildtype MkPs (FDR adjusted P-value < 0.1; Fig. 3a, **Supplementary Table 3**)
Genes (601): DAAM1, FADS1, SERPINB1, POLE3, EIF2B3, RFLNB, PHF19, CCT5, DKC1, TSC22D1, POLR3H, CISD2, CNRIP1, LSM4, CPPED1, SMC1A, VDAC3, INPP4B, IFIT3, NUCLEOLIN, EEF1B2, HIGD1A, NET1, HAGH, LIMS1, RPL22L1, MPC2, CENPV, PRKAR2B, ATAD3A, FKBP4, AKR1C3, H2AZ1, LDHA, SLIRP, SAC3D1, PA2G4, TMEM106C, GATA1, LIMA1, BLVRB, CALM1, TMEM14B, TUBA1B, RAD21, CDK4, SSB, PTGER2, NUSAP1, LTC4S, FBXO7, GNL3, STRADB, FKBP5, SELL, DNAJC9, PRDX2, TIMM10, SNRPB, CAST, FAM111A, ASAP1, SIRAL2, RFC4, MGST2, METAP2, ACOT7, PSMB5, UROD, RPL14, SLC25A37, EIF5A, CENPN, PDAP1, EBNA1BP2, GSPT1, HDGF, RNH1, TPM4, PIM3, ARL6IP1, PHGDH, MZT1, TAL1, GYPC, SMC2, LTBP1, GSTP1, MGLL, SLC38A5, GMPR, MMRN1, BCAS4, SATB1, POLR2L, GAPT, TPM1, UBE2C, ALDOA, DSCC1, SLA2, TMEM163, PAFAH1B3, DNPH1, PPP1R14B, ACTL6A, CCDC34, HOXB5, SIVA1, RAN, CMTM6, VRK1, MDK, HSPB1, ANXA1, DHFR, MCRIP2, TRAP1, GFI1B, YWHAH, CHCHD2, LY6E, MRPL12, MANF, EMP3, MARCKSL1, H1-10, FABP5, EIF5, HERPUD1, AIF1, C16orf54, ALDH1A1, GGH, MSH2, PLP2, NDUFV2, WEE1, PRDX1, HEMK2, TGFB1, LEPR, PDLIM1, SNRPA1, CCNB2, WDR12, DUT, PPP1R15A, HLA-B, SLC25A39, PDIA6, BASP1, TESC, ATIC, ICAM4, SNRPG, FYB1, COPS3, HAT1, MT1E, PKM, CDKN2D, SMC4, GLRX5, PRSS57, IFITM3, SPI1, RFC5, HBD, MICOS10, SMC6, ARHGDIA, CD47, LAT, ZFP36, CD34, AHNAK, HMGB1, MYH10, ACTN1, MGAT4B, POU2F2, CD84, SLC18A2, S100A11, NOP58, RCSD1, LAIR1, CFL1, GP1BA, SAE1, RPS16, GINS2, MPDU1, PITPNC1, VIM, MIF, RNF5, PCNA, TUBA1C, PHF6, ZFP36L1, CKS2, CXCL3, IMP4, PRKDC, TMSB10, MED12L, PRKAB1, PRDX4, WFDC1, CYTL1, CCL5, GATA2, FECH, RAP1B, VWF, RRM1, GBGT1, SLBP, TFR2, HLA-DRB1, MRPL52, FAHD1, SLC39A8, IRF9, MT-ND5, RSU1, DNAJA1, TAGLN2, CAVIN2, XBP1, HLA-DPB1, H2AX, CCND3, MCM7, SLC66A2, HSP90AB1, UBE2T, CYCS, HSPH1, GMNN, SRSF2, DTD1, C1QBP, EREG, SRI, NOP56, ACTB, ISYNA1, IFITM2, PPIA, MAD1L1, RGS18, PRELID1, PRTFDC1, DNMT1, NDUFB9, CBLL1, CENPF, NUCKS1, H2AC6, MAD2L1, ALDH2, PPA2, MT-ND1, TCF3, MTRFR, MTCH2, TUBB, P2RX5, CKS1B, RFK, PBX1, PSMD1, C12orf75, SERBP1, DNAJB1, LSP1, FLI1, CKB, PRIM1, HCST, SASS6, NDUFA8, PCLAF, SELP, PMAIP1, TPGS2, SLC44A1, SRM, RHOC, NDUFAF8, UBB, UBC, NKX2-3, ZYX, CRHBP, HMBS, PAK1IP1, NARF, HSPA5, CNOT9, BEX1, PROS1, ITGA2B, PCCB, GCSH, ANXA2, COA1, POLR3K, COMMD4, H1-2, MRPL27, PIM1, PTGR1, TMSB4X, MRPS9, MCM4, DEPTOR, ADISSP, MLLT3, ARHGAP6, ATP5MF, TSFM, ATP2C1, HSPD1, SERPINE2, PSMA4, MRPL37, COTL1, BRIX1, NDUFA6, NFKBIA, CCDC50, PRC1, MRPL35, TXNIP, HSPA8, KPNA2, C1orf162, HEXIM1, FCGRT, TIMP3, MXD1, NME4, LIG1, HLA-DRA, PSMA7, SAT1, ITPKA, BANK1, SERPINB6, HLA-DMA, UQCC2, SQLE, MAP3K8, MT-ND4, SYNGR1, TFDP1, ADA, STX11, HMGN2, CD82, SH3BGRL3, KLF6, HMGA1, TUBA1A, PPP1R14A, CD74, ODC1, CCT2, TTC27, IER2, ATP5IF1, FCER1G, DDX39A, IRF1, MRPS34, RGS19, ACADVL, TIMM13, HPGDS, CALR, VASP, REXO2, P4HB, MRPS10, LMNA, SLC29A1, UBE2S, FDPS, H4C3, NMNAT3, PLA2G12A, DHRS3, IDS, MPIG6B, DCXR, ANGPT1, NFIB, TMEM109, EIF3A, MGST1, NDFIP1, PTGS1, UNG, POC1A, SLA, PSTPIP2, MRPL20, CTSZ, PSMB9, IL1B, EVI2B, GSN, TUBB4B, PDZD8, HBS1L, CENPW, TOMM40, PGRMC2, ENO1, PRXL2A, FCER1A, MCM6, PPIH, ECI2, CLEC11A, HNRNPH1, NASP, CKAP2, EIF2S1, CAV1, RANBP1, HSP90AA1, DCTPP1, CDT1, MRPS25, PLAC8, TMEM97, TK1, ANXA3, ATF7IP2, MRPS7, H2BC12, ZBTB16, PDIA3, CEBPB, ISOC2, JPT1, DBI, DLC1, POLR2F, ANKRD28, TSPAN2, PPIF, DAD1, MT-CYB, TPI1, CBX5, SVOPL, NUDC, LYZ, MRPS12, PHACTR1, HMGB2, CD7, CDKN3, NAA38, PLIN2, MCM3, CYB5D2, YIF1B, ISCA1, CCNB1, H2AZ2, UBAC1, TMEM14C, CITED2, TC2N, CORO1A, TYMS, TFRC, NOC3L, VPS29, VPS37B, CCDC112, RTN2, BEX2, MYC, MMAB, HSPA9, SNRPD1, NRGN, PLXDC2, RUVBL2, SVIP, ANXA6, DYNLL1, ABHD4, FHL1, CAPG, HSP90B1, TAF9, CYC1, SLC43A3, TSLIG3A, PLEK, ACTG1, C6orf89, SOCS2, HLA-DPA1, SLC25A5, LRRC59, HEMGN, HNRNPA2B1, SOD2, AOAH, ANP32E, EMC9, CASP6, EVA1B, MT-CO1, CENPK, ISG15, LDB1, C1orf56, MCM5, S100A4, POLD2, CARHSP1, ATP5MC3, ASPM, PXMP2, SDF2L1, ARV1, SUPT16H, APOBEC3C, PPAN, RHOH, METTL13, CD63, YWHAQ, NPDC1, LAPTM4B, RRP9, HNRNPAB, IGSF10, PGAM1, METTL1, CST3, ATP5MC1, CCT6A, MBOAT2, SAMM50, PHB1, VAMP5, RMI2, CACYBP, SH3GLB2, HLA-DQB1, HEBP1, MPP1, WDR77, PCBP1, CENPU, STIP1, NECAP2, RPA3, MSRB3, ITM2C, BAALC, U2AF1, GADD45A, SOS1, CMSS1, TYROBP, PRDX3, SNRNP25, NPW, DTYMK, RHOB, ILF2, TACC3, ATG3, HELLS, NUP62, MRPL51, CAMK1, SOX4, EEF1E1, TXNDC9, UQCRQ, PFN1, TCEAL9, FARSA, LST1, ORC6, ANAPC11, TMEM98

Column: NIHMS1531200-supplement-sup_tab_2.xlsx-Sheet1-Supplementary_Table_2
Caption: similar downstream pathways23. We therefore reasoned that progenitor subtype-specific comparison of cell-cycle gene expression (**Supplementary Table 2**)
Genes (43): RRM1, BLM, BRIP1, DTL, UNG, RPA2, GINS2, ATAD2, RFC2, HELLS, RAD51AP1, EXO1, UHRF1, POLD3, MCM6, CENPU, DSCC1, USP1, SLBP, MCM4, FEN1, PRIM1, RAD51, RRM2, CLSPN, WDR76, CDCA7, UBR7, CHAF1B, CDC6, E2F8, MCM5, TIPIN, PCNA, TYMS, MSH2, POLA1, CASP8AP2, GMNN, CDC45, MCM2, CCNE2, NASP

Column: NIHMS1531200-supplement-sup_tab_2.xlsx-Sheet1-Unnamed_1
Caption: similar downstream pathways23. We therefore reasoned that progenitor subtype-specific comparison of cell-cycle gene expression (**Supplementary Table 2**)
Genes (54): LBR, CKS1B, TOP2A, JPT1, UBE2C, CDK1, RANGAP1, DLGAP5, CDCA2, TMPO, AURKA, HMMR, ECT2, GTSE1, MKI67, KIF11, CENPE, BIRC5, CKS2, TACC3, NDC80, ANP32E, TTK, CDCA8, CKAP5, CTCF, TUBB4B, NEK2, CDC20, CKAP2, AURKB, KIF2C, ANLN, PSRC1, BUB1, CENPF, CENPA, HJURP, NUF2, CKAP2L, SMC4, G2E3, GAS2L3, HMGB2, CDC25C, CCNB2, NCAPD2, CDCA3, KIF20B, NUSAP1, TPX2, PIMREG, CBX5, KIF23

Column: NIHMS1531200-supplement-sup_tab_2.xlsx-Sheet1-Unnamed_2
Caption: similar downstream pathways23. We therefore reasoned that progenitor subtype-specific comparison of cell-cycle gene expression (**Supplementary Table 2**)
Genes (63): CRHBP, PRKCH, H2BC21, H2BC12, NPR3, CEBPB, CYBRD1, CD52, PBXIP1, KLF2, HOPX, CD37, CLEC2B, MPL, H3C4, MLLT3, SEC62, IDS, GATA3, H2BC5, RBPMS, PGM5, LIMCH1, KLF4, IDI1, H1-0, SPTBN1, TFPI, FOSB, COX6B1, HLF, MECOM, GUCY1B1, BIRC3, GIMAP6, TIPARP, H3C10, HLA-E, H2AC18, H1-2, HSPB1, ARG2, TRIM8, INPP4B, HOXB3, SPINK2, HLA-DQB1, GUCY1A1, PDGFD, HLA-DQA1, RAPGEF2, GBP2, NRIP1, ROBO4, PLS3, BST2, MMRN1, IL6ST, TNFSF10, GASK1B, PPM1F, H2AC8, ATP8B4

Column: NIHMS1531200-supplement-sup_tab_2.xlsx-Sheet1-Unnamed_3
Caption: similar downstream pathways23. We therefore reasoned that progenitor subtype-specific comparison of cell-cycle gene expression (**Supplementary Table 2**)
Genes (85): TGFB2, SMURF1, RBX1, LEFTY2, TNF, INHBB, CREBBP, IFNG, LTBP1, TGFB3, SMAD1, ACVRL1, TGFBR2, ID3, RPS6KB1, SMAD6, BMPR1B, ID4, RPS6KB2, ZFYVE9, PPP2R1A, BMP8A, ACVR1, ROCK2, ROCK1, NODAL, SMAD3, ZFYVE16, BMP8B, TFDP1, SMAD9, RHOA, PPP2CA, ACVR1C, SMURF2, INHBA, ACVR2B, THBS3, THBS4, BMP4, CUL1, RBL1, LEFTY1, ID1, ACVR2A, E2F4, SMAD2, TGFBR1, GDF7, INHBC, SMAD4, TGFB1, BMPR2, SMAD7, PPP2R1B, AMHR2, MAPK1, CDKN2B, PITX2, FST, COMP, ID2, E2F5, BMP6, BMPR1A, MYC, SP1, EP300, BMP7, NOG, GDF5, BMP5, MAPK3, GDF6, DCN, THBS1, AMH, PPP2CB, RBL2, INHBE, CHRD, BMP2, SKP1, SMAD5, THBS2

Column: NIHMS1531200-supplement-sup_tab_2.xlsx-Sheet1-Unnamed_4
Caption: similar downstream pathways23. We therefore reasoned that progenitor subtype-specific comparison of cell-cycle gene expression (**Supplementary Table 2**)
Genes (77): VASH1, GNPDA1, SLC7A6OS, ALDOC, TBC1D7, PUF60, GNL1, ST3GAL1, P2RY11, WDR74, LHPP, ARHGAP45, IFI44L, CHD4, REXO1, HLA-DRB1, CKB, OAS2, BANP, IRF7, DAXX, NUDC, IDH3B, RPS6KB2, GTPBP6, NSMF, EMD, MX1, IFITM2, BRMS1, SLC25A22, ANO10, NAA10, PRMT5, IRF1, HFE, SLC9A1, HLA-DQA1, JADE2, ABHD14B, OAS1, SNAPC2, POLRMT, AVPI1, FBXO31, GBP2, DPAGT1, SLC61A1, IFIT2, TRAP1, GANAB, MRM3, ZNF672, TCF25, TMEM101, CTXN1, IFITM1, PLA2G4C, HLA-F, ADRM1, INTS11, EVL, MPZL1, PPRC1, FARSA, EPN1, BCKDHA, IFITM3, AFG3L2, PFKL, UCKL1, PYGB, GBP1, IFIT3, DFFA, SUPV3L1, INO80B

Column: NIHMS1531200-supplement-sup_tab_2.xlsx-Sheet1-Unnamed_5
Caption: similar downstream pathways23. We therefore reasoned that progenitor subtype-specific comparison of cell-cycle gene expression (**Supplementary Table 2**)
Genes (95): CHUK, IKBKG, RIPK1, PIDD1, BCL2A1, IGH, TNFRSF11A, TRADD, BIRC2, BCL2L1, TRAF6, ICAM1, CSNK2A2, CXCL12, LBP, TLR4, CD14, TNFSF13B, TNFSF14, CXCL2, LTB, TICAM1, UBE2I, TNFRSF13C, TRIM25, LY96, CFLAR, GADD45B, BLNK, TNF, CARD14, CD40LG, BIRC3, CARD11, CCL21, NFKBIA, NFKB1, PLAU, IRAK4, RELB, CXCL8, ATM, MAP3K7, CSNK2A1, CSNK2A3, PLCG1, RIGI, ERC1, TRAF3, CCL4L1, PLCG2, LYN, TAB3, TRAF2, LTBR, RELA, CCL19, IL1R1, PRKCQ, CCL4L2, NFKB2, BCL10, XIAP, TRAF1, PRKCB, CD40, PIAS4, TNFSF11, TIRAP, CCL4, TNFAIP3, CSNK2B, IKBKB, CCL13, MALT1, VCAM1, BTK, MAP3K14, TAB1, IL1B, TICAM2, TNFRSF1A, PTGS2, SYK, PARP1, LTA, IRAK1, ZAP70, MYD88, TRAF5, TAB2, LAT, CARD10, LCK, BCL2

Column: NIHMS1531200-supplement-sup_tab_2.xlsx-Sheet1-Unnamed_6
Caption: similar downstream pathways23. We therefore reasoned that progenitor subtype-specific comparison of cell-cycle gene expression (**Supplementary Table 2**)
Genes (101): CFLAR, HSPH1, GFRAL, CXCL12, ARRB2, HSPA1B, LMNA, GCG, FADD, FIGNL1, INS, CREB3L1, CTNNB1, BCL2L2, CLU, IL4, AR, FGA, BCL2L1, HIF1A, GSTP1, BMP5, BRCA1, DDX3X, CSF2, ICAM1, ELL3, DAPK1, ACKR3, ITGA6, EYA1, HTT, MAPK8IP1, MEIS3, FYN, IL19, LGALS3, HERPUD1, FAIM2, CASP8, FGB, MAP2K5, IGBP1, BIRC6, CX3CL1, IVNS1ABP, HSPB1, HYOU1, CDKN2D, BCL2, YBX3, HSPA1A, KDM1A, CTNNA1, LRRK2, COL2A1, IGF1, ACVR1, MAPK7, GDNF, IL1B, GRINA, HMGB2, CTTN, FGG, AKT1, ING2, EPO, FAS, FXN, CTH, MCL1, IFI6, FGF10, ACAA2, FASLG, HGF, CD44, GCLM, IL1A, HTRA2, GATA1, MAGEA3, SLC35F6, BAX, CD74, URI1, IL7, ITGAV, HMOX1, CX3CR1, AVP, BCL2L12, CCAR2, CREB3, BDKRB2, BCL2L10, ARHGEF2, GPX1, BAG5, GCLC

Column: NIHMS1531200-supplement-sup_tab_2.xlsx-Sheet1-Unnamed_7
Caption: similar downstream pathways23. We therefore reasoned that progenitor subtype-specific comparison of cell-cycle gene expression (**Supplementary Table 2**)
Genes (99): PAK5, RFFL, PLAUR, MIF, TRIM32, XBP1, TRIAP1, SIAH2, SLC25A5, NFE2L2, RIPK1, NR4A2, TPT1, TMEM161A, PIH1D1, MMP9, PHIP, PPIF, UNC5B, USP47, MNT, TNFSF10, SFRP2, SRC, STRADB, NANOS3, SYVN1, YAP1, PARL, ZMYND11, TXNDC12, PSME3, TRAF2, TNF, NOC2L, TNFAIP3, TERT, RRN3, NME8, SOD2, SELENOS, MPV17L, TAF9, RNF34, PEA15, SIRT1, NDUFA13, VDAC2, OPA1, TMBIM6, TAF9B, PF4, RB1CC1, PDX1, WNT4, RRM2B, NME5, PARK7, VNN1, TRADD, SNAI2, NONO, PTTG1IP, MRTFA, NOL3, PINK1, RELA, SCG2, SERPINE1, PGAP2, PSEN1, NRP1, TNFRSF10A, NRG1, ZC3HC1, PSMD10, RPS6KB1, PTPN1, TCF7L2, WFS1, SCRT2, TNFRSF10B, PCGF2, MUC1, TMBIM1, TGFBR1, RAF1, THBS1, PRELID1, SH3RF1, NLE1, NOS3, NOG, TRAP1, PRKN, ZNF385A, SNAI1, PELI3, NDUFS3

Column: NIHMS1531200-supplement-sup_tab_2.xlsx-Sheet1-Unnamed_8
Caption: similar downstream pathways23. We therefore reasoned that progenitor subtype-specific comparison of cell-cycle gene expression (**Supplementary Table 2**)
Genes (44): ZFP57, DERL3, RBM15B, RABEPK, ZIC5, ZNF324, DOK5, HSPA5, PER1, DNAJB11, DNAJC3, KCTD7, CYLD, ZMYND19, NUCB2, STOX2, HYOU1, ERO1B, RAB38, SDF2L1, ARF4, DAPP1, HERPUD1, CNNM2, SYVN1, ORMDL2, PDXK, IBTK, SEL1L, NKTR, SLC2A6, SLC39A14, TMEM50B, SLC26A6, GMDS, NANS, MVD, FAR1, CDK2AP2, PDIA6, RBM10, SMARCB1, ATP2A2, PDIA4

Column: NIHMS1531200-supplement-sup_tab_2.xlsx-Sheet1-Unnamed_9
Caption: similar downstream pathways23. We therefore reasoned that progenitor subtype-specific comparison of cell-cycle gene expression (**Supplementary Table 2**)
Genes (6): ATF4, EIF2AK3, PPP1R15A, DDIT3, ERO1B, DNAJB9

Column: NIHMS1531200-supplement-sup_tab_2.xlsx-Sheet1-Unnamed_10
Caption: similar downstream pathways23. We therefore reasoned that progenitor subtype-specific comparison of cell-cycle gene expression (**Supplementary Table 2**)
Genes (45): ZBTB17, YIF1A, GSK3A, SYVN1, SRPRB, EDEM1, TSPYL2, PPP2R5B, KDELR3, DNAJB9, TATDN2, DDX11, TPP1, SSR1, SULT1A3, ARFGAP1, WFS1, HDGF, ATP6V0D1, SEC31A, WIPI1, HYOU1, KLHDC3, EXTL3, DNAJC3, PREB, TLN1, DCTN1, ACADVL, MYDGF, DNAJB11, SULT1A4, SRPRA, PDIA6, XBP1, ADD1, PDIA5, GOSR2, LMNA, FKBP14, SHC1, CTDSP2, CXXC1, SERP1, CUL7

Column: NIHMS1531200-supplement-sup_tab_2.xlsx-Sheet1-Unnamed_11
Caption: similar downstream pathways23. We therefore reasoned that progenitor subtype-specific comparison of cell-cycle gene expression (**Supplementary Table 2**)
Genes (118): RAB32, PRSS57, CSF3R, RPL28, DENND3, FAM120A, TSPAN16, RPS13, MPO, RPL39, MNDA, SLC2A5, HAL, CST7, POLR3B, CPA3, CLEC12A, GJA9, CIMAP1B, CLEC11A, VAMP5, CFD, CEBPA, C1QTNF4, MGST1, CLEC5A, AZU1, IGLL1, RNASE2, HRH2, LYZ, PRTN3, TPT1, RFX8, TMEM170B, PCNX1, SERTAD2, DDX17, TSPOAP1, MT-ND3, HYOU1, TLR4, CERS6, CSGALNACT1, DENND4A, KCNE5, ANKRD11, LYST, FCGR1A, TBC1D12, FUT4, MPEG1, GRK2, RAB44, KCNJ9, RPLP2, CTSG, MT-ND6, AKR7L, GRIP1, HGF, NAP1L1, TLR2, APLP2, HOMER3, ELANE, B4GALT5, MS4A3, ANKRD18A, PABPC3, GPI, DIAPH2, F13A1, KBTBD11, AFF2, RNASE3, IGFBP2, AIFM2, TOP1MT, PIWIL4, HIPK1, EREG, RPL9, TNFSF13B, CEBPD, LPO, MYCBP2, PRAM1, SLC17A9, KIAA0930, SERPINB10, BTBD6, RPS24, MT-ND1, MT-ND2, ERO1B, RFLNB, RPS8, CALR, PLPPR3, SRGN, CSTA, RGCC, LRP3, ATXN7L1, RPS4X, TENT5A, CHSY1, ALCAM, CEBPE, CENPB, ATP8B4, SNX24, SLC22A15, NDRG1, PABPC1, CD81, IRAK3

Column: NIHMS1531200-supplement-sup_tab_2.xlsx-Sheet1-Unnamed_12
Caption: similar downstream pathways23. We therefore reasoned that progenitor subtype-specific comparison of cell-cycle gene expression (**Supplementary Table 2**)
Genes (109): SLC25A21, LMNA, TMEM14C, BLVRB, GRTP1, AHSP, CDC42EP4, TPGS2, TFRC, HIGD1A, CA1, RHAG, MIMS2, CNRIP1, CXADR, UBAC1, EPCAM, HSD3B7, PNPO, DNAJA4, FAM178B, OAT, SLC10A4, PRDX2, CSF1, SLC38A5, HBD, HMBS, ENG, TNFRSF25, GLRX, TFR2, GPT, HOOK1, MFSD2B, KEL, ALAD, APOE, LPCAT3, GFI1B, REXO2, PPA2, ATP5IF1, MYC, AK6, A4GALT, SACK1D, ALDH1A1, ACHE, SMIM10, ARV1, GAD1, KCNH2, MINPP1, EPB42, SPTA1, TLCD4, RFESD, S100A6, APOL4, CDH1, CTTN, PCCB, ITGB1, SMIM1, HBS1L, SLC39A8, PNMT, GATA1, SCPEP1, PKLR, FBXO7, ADD2, APOC1, EMP3, UBXN10, TNFAIP6, CASP3, CD36, ALAS2, ZFP36L1, NDFIP2, SLC25A15, KLF1, HBB, EPOR, SELENBP1, G0S2, STRADB, FAM89A, MBOAT2, PLIN2, CAST, ACSS1, ELOVL6, NFIA, TMOD1, CCT6A, TGM2, FECH, ANK1, HES6, MPC2, SEC14L2, UROD, CA2, TXNL1, FHL2, RAB3IL1

Column: NIHMS1531200-supplement-sup_tab_2.xlsx-Sheet1-Unnamed_13
Caption: similar downstream pathways23. We therefore reasoned that progenitor subtype-specific comparison of cell-cycle gene expression (**Supplementary Table 2**)
Genes (105): BAG3, EHD3, PIM1, GMPR, ITPKA, DHRS3, CD164, TIMP3, RNF130, ATP6V0A2, KIFC3, TC2N, PPBP, FLI1, CMTM5, TPM1, SLA2, PTGS1, IL1B, ALOX12, CD226, ADRA2A, LOX, MINPP1, SLC44A1, MPL, ABHD4, LTBP1, SEMA3C, ABCC4, ITGB3, TSPAN15, TESPA1, RAB27B, MGLL, CLU, PRKACB, RIPOR3, PLXDC2, PTAFR, GCSAML, RAMP1, TAGLN2, VWF, FREM1, SOD2, ALKAL2, SERPINB1, FERMT3, LIMS1, ANXA3, ST8SIA6, VCL, SLC40A1, COL2A1, TPST1, SLC10A5, GP1BB, NME8, DNM3, EFNB2, GUCY1B1, ARHGAP6, NRIP1, GP9, F2RL3, AMHR2, DHRS9, TMBIM1, FKBP10, GP1BA, AOAH, DEPTOR, DKK1, CAVIN2, BIN2, RSU1, PGAP4, ST6GAL2, MPP1, WFDC1, TUBB1, TRPC6, MPIG6B, SLC9A9, ZBTB16, FCER1A, HEMGN, RGS18, DTD1, GATA1, MED12L, PRKCQ, ANGPT1, SPX, GPR141, CHST7, RAP1B, MEIS1, SELP, PROS1, IFITM2, LAPTM4B, DFFB, CD9
